Gene lists read by software from the paper's tables and supplementary files (Rummagene). Names were converted to human gene symbols, whatever the organism studied; row order is not kept.

Genes (16): BRINP3, CTAGE1, EDAR, EGLN1, FADS2, NOS2, NOS3, PPA2, SF1, SHISA6, SLC16A11, SLC24A5, TBX15, TBX5, TMEM38B, ULBP1
Column: mmc7.xlsx-SA_subset_final_full_allelecoun-Unnamed_0
Caption: a Brazil_LapaDoSanto_9600BP individual and a Brazil_Laranjal_6700BP individual, all of whom carry the ancestral allele (**Table S7**)  Table S7. Phenotypic Allele Analyses, Related to STAR Methods

Paper: PMC6327247
